Paper: PMC11026093
Source: Rummagene, which extracts columns of genes from supplementary tables. Genes are given as human symbols even where the study used another organism, and not in the table's order.

Column: elife-90182.nxml-Table_6-Gene_symbol
Genes (7): BHMT2, DHRS4, KCNH5, PECAM1, PLBD1, SNAP29, TLR1

Column: elife-90182.nxml-Appendix_8_table_1-Gene_Symbol; elife-90182.nxml-Author_response_table_5-GeneSymbol
Genes (7): INPP4A, ITGA1, JUNB, NECTIN1, PECAM1, PRKCH, SRC

Column: elife-90182.nxml-Appendix_8_table_1-Gene_Symbol_1; elife-90182.nxml-Author_response_table_5-GeneSymbol_1
Genes (7): BHMT2, DHRS4, LPIN1, SNAP29, TLR1, TPST1, TRAM2

Column: elife-90182.nxml-Appendix_8_table_1-Gene_Symbol_2; elife-90182.nxml-Author_response_table_5-GeneSymbol_2
Genes (7): ANO2, CXXC4, DENND1C, KCNH5, PLBD1, PLEKHA3, TMEM248

Column: elife-90182.nxml-Appendix_8_table_1-Gene_Symbol_3; elife-90182.nxml-Author_response_table_5-GeneSymbol_3
Genes (5): DTX2, GK5, LHFPL5, OTULIN, ZNF662
